Paper: PMC7657020 (part 2 of 2)
Source: Rummagene, which extracts columns of genes from supplementary tables. Genes are given as human symbols even where the study used another organism, and not in the table's order.

Column: mmc5.xlsx-Neutrophil_degranulation-VAMP8
Caption: Supplementary data 5
Genes (192): ACAA1 ACLY ACTR2 ADAM10 AGA ALDOA ANO6 ANPEP ANXA2 AP1M1 AP2A2 ARHGAP9 ATG7 ATP6AP2 ATP6V0A1 ATP6V0C ATP6V1D B2M BST2 C3 C3AR1 C5AR1 CAB39 CAP1 CAT CCT2 CCT8 CD55 CD59 CD63 CDC50A CEACAM1 CHRNB4 CKAP4 CLEC12A CLEC5A CMTM6 COPB1 COTL1 CPNE1 CPNE3 CR1 CREG1 CSNK2B CTSA CTSC CTSG CXCR1 CYB5R3 CYBA CYBB DBNL DDOST DDX3X DGAT1 DIAPH1 DNAJC5 DSG1 DSP DYNC1H1 DYNC1LI1 DYNLL1 EEF1A1 ENPP4 ERP44 FCGR2A FGR FPR1 FTL GAA GDI2 GLA GPI GRN GSN GSTP1 GYG1 HEXB HLA-B HLA-C HMGB1 HMOX2 HSP90AA1 HSP90AB1 HSPA1A HSPA1B HSPA8 HUWE1 IDH1 IGF2R ILF2 IMPDH1 IMPDH2 IST1 ITGAL ITGAM ITGAV ITGAX ITGB2 JUP KCNAB2 KPNB1 KRT1 LAMP1 LAMTOR3 LGALS3 MAPK1 MAPK14 MGST1 MVP NBEAL2 NCSTN NEU1 NFKB1 NME2 NRAS PFKL PGM1 PGRMC1 PIGR PKM PLAC8 PLAU PLAUR PLD1 PLEKHO2 PNP PPIA PRDX4 PRKCD PSAP PSMA2 PSMA5 PSMB7 PSMC3 PSMD1 PSMD11 PSMD12 PSMD13 PSMD2 PSMD3 PTAFR PTGES2 PTPN6 PTPRJ PYGB RAB10 RAB14 RAB18 RAB3D RAB5B RAB5C RAB6A RAB7A RAC1 RAP1A RAP1B RAP2B RHOA ROCK1 S100A11 S100A7 S100P SERPINA1 SERPINB1 SERPINB3 SERPINB6 SLC27A2 SLC2A5 SLC44A2 SNAP23 SNAP29 SPTAN1 STING1 STK10 STOM TCIRG1 TLR2 TMBIM1 TMC6 TMEM63A TMT1A TOLLIP TOM1 TUBB TUBB4B TXNDC5 UBR4 VAPA VCL VCP XRCC6

Column: mmc5.xlsx-Cytokines_storm-TP53
Caption: Supplementary data 5
Genes (298): ABCE1 ACTB ACTN2 AKT1 AKT2 ANXA2 APP AREG ARF1 ATF2 B2M BIRC3 BIRC5 BLNK BOLA2 BRAF BST2 CALM1 CAMK2B CAMK2G CANX CASP3 CCL3 CCL5 CCND1 CCR2 CCR5 CD27 CD4 CDC42 CHUK CISH CNKSR1 CSF2RB CSF3R CTSG DUSP1 DUSP16 DUSP6 EBI3 EDAR EGF EGFR EGR1 EIF2AK2 EIF4A3 EIF4E EIF4G1 ERBB2 FGA FGB FGFR4 FGG FLNA FLNB FLT3 FN1 FOS FOXO3 FPR1 FSCN1 GBP5 GRB2 GRIN2B GSTO1 HBEGF HLA-A HLA-B HLA-C HLA-DQA2 HLA-E HLA-F HLA-G HMGB1 HMOX1 HNRNPA2B1 HNRNPF HRAS HSP90AA1 HSP90B1 HSPA8 HSPA9 ICAM1 IFI27 IFIT1 IFIT2 IFITM1 IFITM2 IFITM3 IFNGR1 IFNGR2 IKBKB IKBKG IL15RA IL1RN IL31RA IL33 IL4R IL5RA IL9R INPPL1 IRAK1 IRAK3 IRF1 IRF3 IRF5 IRF8 IRS2 ISG15 ITGA2B ITGAM ITGAX ITGB1 ITGB2 JAK1 JAK2 KPNA1 KPNA2 KPNB1 KSR1 KSR2 LAMTOR3 LCP1 LGALS9 LMNB1 LTA LTBR LYN MAOA MAP2K1 MAP2K2 MAP2K3 MAP2K6 MAP2K7 MAP3K11 MAP3K14 MAP3K7 MAPK1 MAPK10 MAPK11 MAPK14 MAPK3 MAPK7 MAPK8 MAPKAPK2 MAPKAPK3 MARK3 MEF2C MET MSN MT2A MUC1 NEDD4 NF1 NFKB1 NFKB2 NFKBIA NOD1 NOD2 NOS2 NRAS NRG1 NUP107 NUP133 NUP153 NUP155 NUP210 NUP62 NUP85 NUP93 OAS1 OASL OSMR P4HB PAK2 PDCD4 PDGFRA PIK3C3 PIK3CD PIK3R4 PIN1 PML PPIA PPP2R1A PPP2R1B PPP2R5C PPP2R5E PRKACA PRKCD PSMA1 PSMA2 PSMA3 PSMA5 PSMA6 PSMA7 PSMB10 PSMB2 PSMB3 PSMB5 PSMB6 PSMB7 PSMB9 PSMC1 PSMC3 PSMC4 PSMC5 PSMD1 PSMD11 PSMD12 PSMD13 PSMD2 PSMD3 PSME1 PSME2 PTAFR PTK2 PTK2B PTPN11 PTPN13 PTPN18 PTPN2 PTPN5 PTPN6 PTPRZ1 RAE1 RAF1 RALA RANBP2 RANBP9 RAP1A RAP1B RAPGEF1 RAPGEF2 RASA1 RASGRP1 RELA RET RIGI RIPK2 RPLP0 RPS27A RPS6KA1 RPS6KA2 RPS6KA3 RPS6KA5 SAMHD1 SDC1 SERPINB2 SHC1 SIGIRR SKP1 SMAD3 SMARCA4 SOCS1 SOX2 SP100 SPTAN1 SPTBN1 SQSTM1 SRC STAT1 STAT3 SUMO1 SYK SYNGAP1 TAB2 TALDO1 TBK1 TCP1 TNF TNFRSF13B TNFRSF17 TNFRSF18 TNFRSF25 TNFRSF4 TNFRSF9 TNFSF11 TNFSF13B TOLLIP TRAF6 TRIB3 TRIM10 TRIM14 TRIM2 TRIM21 TRIM22 TRIM5 TRIM62 TYK2 UBA3 UBA52 UBB UBC VAMP2 VCL VIM YWHAB YWHAZ

Column: mmc3.xlsx-Sheet1-Unnamed_1
Caption: Supplementary data 3
Genes (1972): A2M AARS1 ABCB1 ABCB8 ABCC8 ABCG2 ABI2 ABRAXAS2 ACAD8 ACADM ACADS ACADSB ACADVL ACAP1 ACBD3 ACBD5 ACBD6 ACE2 ACER3 ACHE ACTB ACTG1 ACTN2 ACTN4 ACTR5 ACTR6 ACTR8 ADCYAP1 ADH4 ADM ADM2 ADORA1 ADORA2A ADRB2 ADRM1 ADSS2 AFDN AFF4 AGER AGT AGTR1 AGTR2 AGXT AHSP AICDA AIMP1 AIMP2 AIP AIPL1 AKAP5 AKT1S1 ALB ALPK1 AMBP AMER1 AMOT ANAPC1 ANAPC10 ANAPC11 ANAPC13 ANAPC15 ANAPC16 ANAPC2 ANAPC4 ANAPC5 ANAPC7 ANK1 ANKS1A ANLN ANPEP AP1B1 AP1S1 AP1S3 AP2B1 AP3D1 AP4B1 APAF1 APBB1IP APC APLP1 APLP2 APOA1 APOA4 APOC1 APP APPL1 AQR AR ARF1 ARF6 ARFGEF1 ARFIP2 ARHGEF25 ARHGEF4 ARL1 ARNT ASF1A ASF1B ASH1L ASH2L ASNS ASPH ASPSCR1 ATAD2 ATF2 ATF4 ATG12 ATG16L1 ATG3 ATG5 ATL1 ATL3 ATM ATP2B1 ATR ATRIP ATRX AXL AZI2 AZU1 B2M BABAM1 BAG1 BAG5 BAG6 BAIAP2 BAK1 BARD1 BAX BAZ1A BAZ1B BAZ2A BAZ2B BBC3 BCAP29 BCAP31 BCAR1 BCAS2 BCL2 BCL2A1 BCL2L1 BCL2L11 BCL2L2 BCL9 BECN1 BEND3 BICD2 BID BIN1 BIN2 BIRC3 BIRC5 BLM BNIP3 BPTF BRAF BRCA1 BRCA2 BRCC3 BRD1 BRD2 BRD3 BRD4 BRD7 BRD9 BRDT BRF2 BRK1 BRMS1 BROX BRPF1 BRWD1 BSCL2 BST2 BTN3A1 BTN3A3 BUB1 BUB1B BUD13 BUD31 BYSL C1R C1S C2 C3 C4BPA C5 C5AR1 C6 CAB39 CACNA1C CACNG2 CADM1 CALB1 CALCA CALCOCO2 CALCR CALCRL CALM1 CALM2 CALR CAMKK2 CAMKMT CAMP CAMSAP1 CAND1 CARD9 CARM1 CASC3 CASK CASP2 CASP8 CASP8AP2 CASP9 CBL CBLB CBLC CBY1 CCDC90B CCM2 CCNA2 CCNC CCND1 CCNDBP1 CCNH CCR2 CCR5 CCR7 CCR9 CCT2 CCT3 CCT4 CCT5 CCT6A CCT7 CCT8 CD247 CD3D CD3E CD3G CD4 CD40 CD81 CDC16 CDC20 CDC23 CDC25C CDC26 CDC27 CDC37 CDC40 CDC42 CDC5L CDC6 CDCA7L CDCA8 CDH23 CDK2 CDK2AP2 CDK4 CDK7 CDK8 CDT1 CEACAM1 CEACAM3 CEBPB CECR2 CENPA CENPC CENPE CEP104 CEP135 CEP152 CEP55 CEP57 CEP63 CEP85 CETN2 CFB CFD CFH CFTR CHD1 CHD4 CHEK1 CHMP1A CHMP1B CHMP2B CHMP3 CHMP4B CHMP5 CHMP6 CHRM2 CHRM4 CHRNA3 CHRNA4 CHRNB2 CHRNB4 CHUK CIAPIN1 CIB1 CIP2A CLASP2 CLCN1 CLDN4 CLINT1 CMA1 CMTR1 CNGA3 CNOT1 CNOT7 CNR1 CNTF COL18A1 COL9A1 COLQ COMP COMT COMTD1 COPS2 COPS3 COPS4 COPS5 COPS6 COPS7A COPS7B COPS8 COPZ1 COX4I1 COX5A COX5B COX6A1 COX6B1 COX6C COX8A COXFA4 CPLX1 CPSF6 CRBN CREB1 CREBBP CREG1 CRH CRHR1 CRNKL1 CRYM CRYZ CSF2RB CSNK2A1 CTH CTNNA1 CTNNB1 CTNNBIP1 CTNNBL1 CTR9 CTRC CTSG CUBN CUL1 CUL2 CUL3 CUL4A CUL4B CWC15 CWC22 CWC27 CWF19L2 CX3CL1 CXADR CXCR4 CYBRD1 CYFIP1 CYGB CYP11B1 CYP17A1 CYP2C8 CYP2C9 CYP2D6 CYP2E1 CYP3A4 CYP3A5 CYP46A1 CYP51A1 CYTH1 CYTH2 DAXX DBI DCAF1 DCD DCLRE1A DCLRE1B DCLRE1C DCTN1 DCTN5 DCUN1D1 DDB1 DDB2 DDR1 DDX1 DDX10 DDX18 DDX19B DDX20 DDX23 DDX39B DDX3X DDX41 DDX47 DDX5 DDX52 DDX6 DECR1 DEK DEPDC5 DGCR8 DHX15 DHX16 DHX8 DHX9 DIABLO DICER1 DIMT1 DIS3 DLAT DLC1 DLG1 DMC1 DMD DMPK DNAH7 DNAJB1 DNAJB12 DNAJB2 DNAJC2 DNAJC3 DNM1 DNM1L DNMT1 DNMT3A DNMT3L DNTTIP1 DOCK2 DOCK9 DOHH DOT1L DPAGT1 DPP3 DPP4 DPY30 DR1 DRAP1 DRC9 DRD2 DRD3 DRD4 DROSHA DSN1 DSP DST DUS2 DYNC1H1 DYNC1I2 DYNC1LI2 DYNC2H1 DYNC2I1 DYNC2I2 DYNC2LI1 DYNLL1 DYNLL2 DYNLRB1 E2F1 E2F4 E2F5 ECH1 ECHS1 ECI2 EDA EDC3 EDN1 EDN3 EDNRB EEA1 EEF1D EEF1E1 EEF2K EFTUD2 EGFR EIF1 EIF1AX EIF2AK3 EIF2B1 EIF2B2 EIF2B3 EIF2B4 EIF2B5 EIF2D EIF2S1 EIF2S2 EIF2S3 EIF3A EIF3B EIF3C EIF3E EIF3F EIF3G EIF3H EIF3K EIF3L EIF3M EIF4A1 EIF4A2 EIF4A3 EIF4ENIF1 EIF4G1 EIF5A ELANE ELL2 ELMO1 ELMO2 ELOB ELOC ENG ENPEP ENY2 EP300 EPAS1 EPB41 EPB41L3 EPHA1 EPHA2 EPN1 EPOR EPRS1 ERAP1 ERBB2 ERBB3 ERBB4 ERCC2 ERCC3 ERCC6 ERCC6L ERI1 ESR1 ESR2 ESRRG ETF1 ETFA ETFB ETV6 EXD2 EXOG EXOSC1 EXOSC10 EXOSC2 EXOSC3 EXOSC4 EXOSC5 EXOSC6 EXOSC7 EXOSC8 EXOSC9 EZR F10 F12 F2 F2R F2RL1 F2RL3 F3 F5 F7 FADD FAN1 FANCM FASN FAU FBL FBXL2 FBXO31 FBXO4 FBXO5 FCGRT FCHO2 FES FFAR1 FGA FGB FGF12 FGF13 FGG FHOD1 FIS1 FKBP4 FKBP5 FKBP8 FLNA FLNB FLT1 FN1 FNBP1 FNTA FNTB FOS FOSB FOXO1 FOXO3 FRMPD1 FRMPD4 FTH1 FUS FXN FXYD1 FZD8 FZR1 GAA GAB2 GABBR1 GABBR2 GABRA1 GABRB2 GABRB3 GABRG2 GAD1 GADD45GIP1 GALK1 GAMT GARS1 GAS6 GATA1 GATAD2A GBP1 GC GCC2 GCDH GCG GCGR GDF15 GET4 GFAP GFER GFRA2 GGA1 GGA3 GGPS1 GHR GHRH GINS1 GINS2 GINS3 GINS4 GJB2 GLCE GLE1 GLI1 GLMN GLP1R GMDS GMIP GMNN GNAI1 GNAS GNB1 GNE GNG2 GNMT GNPDA1 GOLGA4 GP1BA GPS1 GPS2 GPSM2 GRK2 GRK4 GRM1 GRM5 GSDMB GSPT1 GSTA1 GSTA3 GSTA4 GSTO1 GSTP1 GTF2A1 GTF2A2 GTF2B GTF2E1 GTF2E2 GTF2F1 GTF2F2 GTF2H1 GTF2H2 GTF2H3 GTF2H4 GTF2H5 GYPA GZMA GZMB GZMH GZMK GZMM H2AC11 H2AC18 H2AC4 H2AC6 H2BC11 H2BC18 H3-3A H3-4 H3C1 H3C15 HAAO HADHA HADHB HARS1 HBA1 HBB HBD HBG1 HBG2 HBZ HCFC1 HCN1 HCRTR1 HCRTR2 HDAC2 HDAC4 HDAC6 HEBP2 HEG1 HEMK2 HERC1 HEXIM1 HGF HGFAC HGS HIBCH HIF1AN HIP1 HIP1R HLA-A HLA-B HLA-DRA HLA-E HMGB1 HNMT HOMER3 HP HPCA HRAS HRH1 HRK HSBP1 HSD11B1 HSD17B1 HSD17B14 HSP90AA1 HSP90AB1 HSPA1A HSPA1B HSPA2 HSPA5 HSPA8 HSPA9 HSPB6 HSPBP1 HSPH1 HTR1B HTR2A HTR2B HTR2C HTRA1 HTRA2 HTT HUWE1 HVCN1 HYCC1 HYPK IAPP ICAM1 IDH1 IDH2 IDH3A IDH3B IFFO1 IFIH1 IFIT1 IFIT2 IFIT3 IFIT5 IFNA2 IFNAR1 IFNAR2 IFNB1 IGHMBP2 IK IKBKB IKBKG IL10 IL10RA IL11 IL12A IL12B IL15 IL15RA IL1B IL1R1 IL1RAP IL23A IL2RB IL2RG IL6ST ILK IMPA1 INCENP ING4 INO80 INO80B INS INSC INSM1 INSR IPO13 IPO4 IPO9 IQSEC1 IQSEC2 IRF3 ISCU IST1 ISY1 ITGA1 ITGA2B ITGA4 ITGAL ITGB1 ITGB2 ITGB3 ITSN1 IWS1 IYD JAK1 JMJD1C JUN JUND JUP KAT2A KAT2B KAT8 KCNE2 KCNH2 KCNIP1 KCNJ11 KCNK3 KCNK4 KCNK9 KCNN2 KCNN4 KCNQ1 KDM1A KDM5A KDR KEAP1 KHDRBS1 KIF11 KIF18A KIF1A KIF21A KIF2A KIF2C KIF5B KLC1 KLC2 KLHL11 KLHL3 KLHL7 KLK2 KLK3 KLK5 KLK6 KLK7 KLK8 KLKB1 KLRC2 KMT2A KMT2C KNG1 KNL1 KPNA2 KPNB1 KRAS KREMEN1 KRIT1 KRT1 KRT10 KRT14 KRT5 KRT7 KSR1 LAMA5 LAMB1 LAMC1 LAMP3 LAMTOR1 LAMTOR2 LAMTOR3 LAMTOR4 LARP1 LATS1 LATS2 LCMT1 LEO1 LGALS1 LGALS13 LGALS3 LGALS4 LGALS7 LGALS8 LGALS9 LIG3 LIG4 LIN7C LMAN1 LMNA LMNB1 LMNB2 LNPEP LPAR1 LRPAP1 LRRC8A LRRFIP1 LRRK2 LSM2 LSM3 LSM4 LSM5 LSM6 LSM7 LSM8 LTA4H LTC4S LTF LTV1 LYRM4 MACF1 MACROD1 MACROD2 MACROH2A1 MACROH2A2 MAD1L1 MAD2L1 MAD2L1BP MAD2L2 MADCAM1 MAGOH MAGOHB MAML1 MAP1LC3B MAP3K2 MAP3K3 MAP3K5 MAP4K3 MAPK8IP1 MAPK8IP3 MAPKAP1 MAPRE1 MAPRE3 MAPT MARK1 MARS1 MARVELD2 MASP1 MAVS MAX MB MBD2 MCFD2 MCL1 MCM2 MCM3AP MCM6 MCOLN1 MCOLN3 MCU MECR MED1 MED15 MEFV MEMO1 MEN1 MET METTL16 METTL18 METTL21A METTL21C MFAP1 MFN1 MICAL1 MICAL3 MICU2 MIEF1 MIS12 MITD1 MITF MLF1 MLLT10 MLST8 MME MMP14 MNAT1 MNDA MOB1A MOB4 MORC2 MPHOSPH6 MPP7 MR1 MRI1 MRPL10 MRPL11 MRPL13 MRPL14 MRPL15 MRPL16 MRPL17 MRPL18 MRPL19 MRPL2 MRPL20 MRPL21 MRPL22 MRPL23 MRPL24 MRPL27 MRPL28 MRPL3 MRPL30 MRPL32 MRPL33 MRPL36 MRPL37 MRPL38 MRPL39 MRPL4 MRPL40 MRPL41 MRPL42 MRPL43 MRPL44 MRPL45 MRPL46 MRPL47 MRPL48 MRPL49 MRPL50 MRPL51 MRPL53 MRPL54 MRPL55 MRPL57 MRPL58 MRPL9 MRPS30 MSH2 MSH6 MSL1 MSL2 MSN MST1 MST1R MT-CO1 MT-CO3 MT-ND1 MT-ND2 MT-ND3 MT-ND4 MT-ND5 MTERF4 MTHFR MTIF3 MTMR2 MTNR1A MTNR1B MTOR MTREX MUC2 MUTYH MX2 MXD1 MYBL2 MYBPC3 MYC MYCBP MYH10 MYH14 MYH7 MYL2 MYL3 MYO10 MYO1C MYO3A MYO7A NAA10 NAA15 NAA40 NAE1 NANP NBEA NBN NCAPG NCAPH NCKAP1 NCKIPSD NCOA1 NCOA2 NCOR1 NCOR2 NCSTN NDC80 NDUFA1 NDUFA10 NDUFA11 NDUFA12 NDUFA13 NDUFA2 NDUFA3 NDUFA5 NDUFA6 NDUFA7 NDUFA8 NDUFA9 NDUFAB1 NDUFB1 NDUFB10 NDUFB11 NDUFB2 NDUFB3 NDUFB4 NDUFB5 NDUFB6 NDUFB7 NDUFB8 NDUFB9 NDUFC2 NDUFS1 NDUFS2 NDUFS3 NDUFS4 NDUFS5 NDUFS6 NDUFS7 NDUFS8 NDUFV1 NDUFV2 NDUFV3 NEDD8 NEK2 NELFA NELFB NELFCD NELFE NF2 NFATC1 NFATC2 NFRKB NFS1 NFYA NFYB NFYC NGB NHEJ1 NHERF1 NHERF2 NHLRC2 NMRAL1 NNMT NOB1 NONO NOS2 NOTCH1 NPHP1 NPL NPRL2 NPRL3 NPTN NPY1R NR1D2 NR1H2 NR1H3 NR1H4 NR1I2 NR1I3 NR3C1 NR3C2 NR4A2 NR5A2 NSL1 NSUN4 NSUN5 NSUN6 NT5C2 NT5C3A NTMT1 NTRK1 NTS NTSR1 NUCB1 NUF2 NUMA1 NUP107 NUP133 NUP155 NUP188 NUP205 NUP214 NUP42 NUP54 NUP58 NUP62 NUP93 NUP98 NVL OARD1 OBSL1 OGT OPRD1 OPRK1 OPRL1 OPTN ORAI1 ORC1 ORC2 ORC3 ORC4 ORC5 ORC6 OST4 OTUB1 P2RX3 P2RY12 P4HA1 P4HB PABPC1 PACSIN1 PACSIN2 PAF1 PALS1 PANK1 PANK3 PARG PARN PARP1 PARP14 PARP15 PARP2 PARP9 PARVA PATJ PATL1 PAWR PBRM1 PCIF1 PCMT1 PCP4 PDCD10 PDCD4 PDCD6IP PDE2A PDE4B PDE4D PDE9A PDGFRB PDIA3 PDK1 PDS5B PENK PEX19 PEX3 PEX5 PFDN1 PFDN2 PFDN4 PFDN5 PFDN6 PGD PHB2 PHF12 PHF5A PHIP PI3 PI4K2A PI4K2B PI4KA PI4KB PIH1D1 PIK3C3 PIK3CA PIK3CD PIK3CG PIK3R1 PIR PKD1 PKD2 PKD2L1 PKIA PKLR PKMYT1 PKN1 PLA2G10 PLA2G1B PLAA PLAT PLAU PLEC PLEKHM2 PLG PLK4 PLRG1 PMF1 PNMT PNO1 POGZ POLA1 POLA2 POLB POLE POLE2 POLG POLG2 POLL POLN POLR2A POLR2B POLR2C POLR2D POLR2E POLR2F POLR2G POLR2H POLR2I POLR2J POLR2K POLR2L POLR2M POLRMT POMC POP1 POP4 POP5 POP7 PPARG PPARGC1A PPFIA2 PPFIBP2 PPIE PPIH PPIL1 PPIP5K2 PPME1 PPP1R12A PPP2CA PPP2R1A PPP2R2A PPP2R3B PPP2R5C PPP3CA PPP3R1 PPP5C PRIM1 PRIM2 PRKAA1 PRKAA2 PRKAB1 PRKAB2 PRKACA PRKAG1 PRKAR2A PRKCE PRKG1 PRKRIP1 PRLR PRMT1 PRMT3 PRMT5 PRMT6 PRMT9 PROC PROCR PRPF19 PRPF3 PRPF31 PRPF38A PRPF4 PRPF6 PRPF8 PRSS1 PRSS3 PRTN3 PSAP PSEN1 PSIP1 PSMA1 PSMA2 PSMA3 PSMA4 PSMA5 PSMA6 PSMA7 PSMB1 PSMB10 PSMB2 PSMB3 PSMB4 PSMB5 PSMB6 PSMB7 PSMB8 PSMB9 PSMC1 PSMC2 PSMC3 PSMC4 PSMC5 PSMC6 PSMD1 PSMD10 PSMD11 PSMD12 PSMD13 PSMD14 PSMD2 PSMD3 PSMD4 PSMD6 PSMD7 PSMD8 PSME1 PSME4 PSPC1 PTAR1 PTGDR2 PTGER3 PTGER4 PTGES PTGIS PTGR2 PTGR3 PTH PTH1R PTPRM PUS7 PYCR1 QARS1 RAB10 RAB11A RAB11B RAB11FIP1 RAB11FIP2 RAB11FIP3 RAB14 RAB1B RAB25 RAB35 RAB3IL1 RAB3IP RAB4A RAB5A RAB5C RAB6A RAB7A RAB8A RABEP1 RABGEF1 RABGGTB RAC1 RACK1 RAD50 RAD51 RAE1 RAF1 RALBP1 RAMP1 RAMP2 RAN RANBP9 RAP1B RAP1GAP RAP1GDS1 RAP2B RARA RARB RASA1 RASGRP1 RASGRP2 RASGRP4 RASSF1 RASSF5 RB1 RBBP5 RBBP8 RBL1 RBL2 RBM22 RBM25 RBM8A RBMX2 RBPJ RBPMS RBSN RBX1 RCC1 RCOR1 RCOR3 RECQL RECQL4 RECQL5 RELA REST RET REXO2 RHO RHOA RICTOR RIGI RILP RIOK1 RIOK2 RIPK1 RMI1 RND3 RNF113A RNF168 RNF25 RNF31 RNF8 RNMT ROBO2 ROCK1 ROGDI RORC RPAP3 RPL41 RPP14 RPP25 RPP30 RPP38 RPP40 RPRD1B RPS10 RPS11 RPS12 RPS13 RPS14 RPS15 RPS15A RPS16 RPS17 RPS18 RPS19 RPS2 RPS20 RPS21 RPS23 RPS24 RPS25 RPS26 RPS27 RPS27A RPS28 RPS29 RPS3 RPS3A RPS4X RPS4Y1 RPS5 RPS6 RPS7 RPS8 RPS9 RPSA RPTOR RRAGA RRAGC RRP8 RTF1 RUNX1T1 RUSC2 RUVBL1 RUVBL2 RXRA RXRB S1PR1 SAA1 SACS SAMHD1 SART1 SAT1 SAV1 SBDS SCN1B SCN2A SCN2B SCN4A SCN5A SCOC SCP2 SDC2 SEC22B SEC23A SEC24A SEM1 SEPSECS SERPINA1 SERPINA10 SERPINC1 SERPIND1 SERPINE1 SERPINE2 SETD2 SF3A1 SF3A2 SF3A3 SF3B1 SF3B2 SF3B3 SF3B4 SF3B5 SF3B6 SFN SFPQ SGTA SH2D3C SH3BP5 SH3GL2 SH3GL3 SH3KBP1 SHBG SHMT2 SHROOM2 SIKE1 SIRT7 SKA1 SKA2 SKA3 SKIC8 SKP1 SLBP SLC4A1 SLC6A4 SLMAP SLPI SLU7 SMAD1 SMARCA2 SMARCA4 SMARCA5 SMARCAD1 SMDT1 SMG6 SMG7 SMO SMS SMU1 SMYD2 SMYD3 SNAI1 SNAP23 SNAP25 SNAP29 SNCA SNCAIP SNIP1 SNRNP200 SNRNP40 SNRPA1 SNRPB SNRPB2 SNRPD1 SNRPD2 SNRPD3 SNRPE SNRPF SNRPG SNW1 SNX1 SNX9 SOD2 SORT1 SOS1 SP100 SPAG9 SPART SPC24 SPC25 SPINT1 SPINT2 SPOP SPR SPRY2 SPRY4 SPSB1 SPSB4 SPTA1 SPTAN1 SPTB SPTBN1 SPTY2D1 SQLE SRA1 SRC SRCAP SREBF1 SREBF2 SRGAP2 SRM SRP68 SRP72 SRPK1 SRRM1 SRRM2 SRSF1 SSU72 ST14 STAM STAR STAT1 STAT3 STAT5B STAT6 STIL STIM1 STIP1 STK10 STK11 STK26 STK3 STK38L STK4 STMN4 STRADA STRN3 STS STUB1 STX12 STX17 STX6 SUPT16H SUPT4H1 SUPT5H SUPT6H SUPV3L1 SYAP1 SYF2 SYK SYMPK SYT1 SYTL2 TAB1 TAC1 TACC3 TAF1 TAF10 TAF11 TAF12 TAF13 TAF1L TAF2 TAF3 TAF4 TAF5 TAF6 TAF7 TAF8 TAF9 TANK TAP1 TAP2 TAPBP TARBP2 TAX1BP1 TBC1D7 TBCC TBK1 TBP TCEA1 TCF12 TCF7L2 TCP1 TEFM TERF1 TERF2 TERF2IP TERT TEX14 TF TFB1M TFB2M TFDP1 TFPI TFPI2 TFRC TGS1 TH THAP11 THBD THBS1 THBS2 THRA THRB TIAM1 TICAM1 TIMM10 TIMM9 TINF2 TIPE2 TK1 TLE1 TLN1 TLR3 TLR4 TMEM141 TMPRSS15 TNFRSF4 TNFSF15 TNFSF18 TNIP2 TNNC1 TNNI3 TNNT2 TNPO1 TNPO3 TOB1 TOM1 TOMM20 TONSL TOP1 TOP3A TOR1A TOR1AIP2 TP53 TP53I3 TPM1 TPM3 TPMT TPT1 TPX2 TRADD TRAF1 TRAF2 TRAF3 TRAP1 TRDMT1 TREX2 TRIM21 TRIM24 TRIM25 TRIM28 TRIM33 TRIM37 TRIM63 TRIM69 TRIM72 TRIP13 TRMT112 TRMT6 TRMT61A TRMT61B TRPA1 TRPC3 TRPC6 TRPM2 TRPM4 TRPV6 TSC1 TSG101 TSN TSNAX TSR1 TTC7B TTK TTN TUBA1A TUBA1B TUBB3 TUBGCP4 TXNL4A TYK2 TYROBP UBA3 UBA5 UBA52 UBB UBC UBE2C UBE2D2 UBE2I UBE2L3 UBE2M UBE2N UBE2V2 UBE3A UBN1 UCHL5 UCN UFM1 UGDH ULK3 UNC45A UPF1 UPF2 UPF3B USH1C USH1G USO1 USP14 USP25 USP39 USP5 USP7 USP8 UXS1 VAMP2 VAMP8 VASH1 VASP VBP1 VCL VCP VCPKMT VDR VEGFA VHL VIM VIPR1 VPS16 VPS25 VPS29 VPS33A VPS35 VPS4B VPS51 VTA1 VTI1B VWF WASF1 WBP4 WDHD1 WDR5 WDR77 WNT3 WWC1 WWTR1 XAB2 XPA XPC XPO5 XPR1 XRCC1 XRCC4 XRCC5 YAP1 YWHAB YWHAE YWHAG YWHAH YWHAQ YWHAZ ZAP70 ZCCHC8 ZMAT2 ZMIZ1 ZMYND11 ZMYND8
